Paper: PMC13581598 (part 3 of 15)
Gene lists read by software from the paper's tables and supplementary files (Rummagene). Names were converted to human gene symbols, whatever the organism studied; row order is not kept.

Column: 41586_2026_10877_MOESM15_ESM.xlsx-4mo_-_APM-Unnamed_54
Genes (208): ABHD13, ANKRD39, ANP32E, ARGLU1, ARHGAP12, ARX, ASAP1, BLOC1S6, BRIX1, BTG1, C17orf58, C21orf91, CABLES1, CACNG4, CALCOCO2, CAMSAP1, CAPZA1, CASZ1, CCDC146, CCDC88A, CDCA7L, CEP162, CHD7, CHIC2, CHUK, CKAP4, CLASRP, CLVS2, CNFN, COMMD9, CRIPT, CUL1, DAP3, DCAF11, DCBLD2, DCDC1, DCLK2, DCP1A, DDX39B, DHX30, DLX1, DLX2, DLX5, DNAAF2, DNAJC25, DPH7, DPY19L4, DST, ENAH, EPB41L5, EPHA4, ERBB4, FBLN2, FBN2, FBXL15, FGD6, FHL2, FRY, GAD2, GADD45G, GATAD1, GLG1, GLTP, GPC1, GRSF1, H1-0, H2AC25, H2AC6, HMGN2, HPS1, HSF2, HUS1, ICE2, IL1RAPL2, JADE1, KAT6B, KCTD10, KDM3A, KIAA1958, KIN, LAMP2, LDLRAD3, LOXL1, LRFN4, LRRN1, LSM8, MAML2, MAML3, MBTD1, MED23, MESD, MEST, MIMS2, MLEC, MMP17, MON1B, MOSPD1, MPDZ, MPP7, MPPED2, MRFAP1, MRPL17, MRPL22, MRPL52, MRPS5, MSI2, MTCL1, NFYA, NLGN4Y, NONO, NOTCH1, NPHP3, NPY, NRP1, NRXN3, NT5DC2, PACRGL, PALS1, PARD3, PAX6, PCBD1, PCBP3, PCCA, PCP4, PDGFRA, PDZRN3, PEX2, PHLDA1, PHLDB1, PHLPP1, PIK3R1, PLCG2, PLCH1, PLS3, POR, POU3F3, PPFIBP1, PPP6R3, PSEN1, QSER1, QTRT2, RAP1GDS1, RB1CC1, RBP1, RND3, RNF13, RNF216, ROBO2, RPL31, RPS6KB1, RPS9, RUFY1, S100A6, SALL1, SALL3, SCGN, SCRIB, SCRN3, SDK2, SEMA6C, SERINC5, SLC25A37, SLC30A6, SLC37A1, SLC6A1, SLCO5A1, SMAD9, SMG7, SMOC1, SNTG1, SORT1, SOX4, SP3, SP8, SPSB3, SRSF6, ST18, ST8SIA5, STC1, STYX, SYNPR, TAB1, TBC1D7, TCF4, TCTN3, TDG, TLE1, TLE5, TMEM123, TOX3, TRMU, TSC22D1, TYW5, UQCRFS1, USPL1, VAMP7, VASH2, WDR83, WIPI2, YEATS2, ZC3H12C, ZFAND5, ZMAT3, ZNF425, ZNF428, ZNF568, ZNF626, ZSCAN16

Column: 41586_2026_10877_MOESM15_ESM.xlsx-6mo_-_CDM4-Unnamed_6
Genes (165): ADM, ARF4, ARLN, ASCL1, ATF4, BCAN, BNIP3, CALR, CANX, CD9, CDKN1A, CHPF, COMMD6, DDIT3, DDIT4, DNAJB9, EEF1A1, EEF1D, EEF1G, EGLN3, EIF1, EIF2S2, EIF3E, ENO1, FABP5, FAM162A, FAU, FTH1, FTL, GADD45A, GAPDH, GLI3, GPC6, GPI, HERPUD1, HES1, HILPDA, HLA-A, HSP90B1, HSPA5, HSPA9, HSPB1, IGFBP2, IGFBP5, IMPDH2, LDHA, LDHB, MIF, MT1X, MT2A, NACA, NOP53, NPM1, NUPR1, P4HA1, P4HB, PFDN5, PGAM1, PGK1, PKM, PRDX4, PSAP, RACK1, REXO2, RHEB, RPL10, RPL10A, RPL11, RPL12, RPL13, RPL13A, RPL14, RPL15, RPL17, RPL18, RPL18A, RPL19, RPL21, RPL22, RPL23, RPL23A, RPL24, RPL26, RPL27, RPL27A, RPL28, RPL29, RPL3, RPL30, RPL31, RPL32, RPL34, RPL35, RPL35A, RPL36, RPL36A, RPL36AL, RPL37, RPL37A, RPL38, RPL39, RPL4, RPL41, RPL5, RPL6, RPL7, RPL7A, RPL8, RPL9, RPLP0, RPLP1, RPLP2, RPS10, RPS11, RPS12, RPS13, RPS14, RPS15, RPS15A, RPS16, RPS17, RPS18, RPS19, RPS2, RPS20, RPS21, RPS23, RPS24, RPS25, RPS27, RPS27A, RPS27L, RPS28, RPS29, RPS3, RPS3A, RPS4X, RPS4Y1, RPS5, RPS6, RPS7, RPS8, RPS9, SDCBP, SEC61G, SERF2, SFRP1, SLC25A5, SLC3A2, SQSTM1, ST13, TCEA1, TMEM258, TOMM6, TOMM7, TPI1, TPT1, TRIM9, TRMT112, UBA52, UQCRB, VEGFA, VIM, VKORC1, ZFP36L1

Column: 41586_2026_10877_MOESM15_ESM.xlsx-6mo_-_CDM4-Unnamed_14
Genes (110): ABCA1, ABHD3, ADGRB3, ADGRV1, ANK2, APC, ARHGAP5, ARL6IP1, ASPH, BHLHE40, BICD1, CAMK2D, CHSY3, CKS2, COL11A1, CPEB4, CREB5, CTNND2, DACH1, DGKB, DTNA, DYNC2H1, EEPD1, ERBIN, FBXL7, FGFR1, FHOD3, FUT9, GAB1, GLI3, GLIS3, GPC6, HMGB2, IQGAP2, KAZN, KCNN3, LIMCH1, LRIG1, LRP1B, LRRC3B, LSAMP, LTBP1, MACF1, MAGI2, MAML2, MAP3K5, MAST4, MDGA2, MEIS2, MGAT4C, MT-ND4, MT-ND5, MYO10, MYO1E, NAALADL2, NCKAP5, NKAIN3, NLGN1, NPAS3, NRG1, NRG3, OGFRL1, OSBPL6, PARD3B, PCDH9, PCLAF, PDE3A, PELI2, PLCE1, PLEKHG1, PLPP3, PRDM16, PRKD1, PRKG1, PSD3, PTPRM, PTPRZ1, PTTG1, QKI, REV3L, RFX4, RGS6, RORA, SAMD4A, SHROOM3, SIK3, SLC1A3, SLC2A3, SLC35F1, SOX6, SPIRE1, SQSTM1, STAT3, SYNE2, TANC2, TEX14, TMEM132B, TNC, TNRC6A, TOX, TPST1, TRIM9, TRPS1, WSB1, WWOX, ZBTB20, ZEB1, ZFHX4, ZFP36L1, ZHX2

Column: 41586_2026_10877_MOESM15_ESM.xlsx-6mo_-_CDM4-Unnamed_22
Genes (112): ACTB, ACTG1, AFDN, AKT3, ARL4C, ARL4D, BASP1, BEX1, BTG1, CACNA2D1, CALD1, CAMK2N1, CBFA2T2, CCNI, CDC42EP3, CDH4, CLMP, CNR1, CORO1C, CRMP1, DAAM1, DCC, DDAH2, DGKI, DLGAP1, DOK6, DPYSL3, ELAVL3, ELAVL4, ENAH, EOMES, EPHA3, EVL, FGF13, FHOD3, FMNL2, GAP43, GNG3, GPM6A, GRAMD1B, GRIA3, GTF2I, H3-3A, HDAC9, HECW1, IL1RAPL1, KALRN, KCNH7, KCNQ3, KCTD16, KIF26B, KLF7, LSAMP, MAGI2, MAP1B, MAP2, MARCHF1, MARCKSL1, MEIS2, MEST, MLLT11, MLLT3, MPPED2, MTCL1, NALF1, NFIB, NLGN1, NNAT, NRCAM, PAK3, PAX6, PKIA, PLCB1, PLCB4, POU2F1, PPP2R2B, PRDX2, PRKG1, PTMS, PTPRD, PTPRS, RASD1, RBPJ, RGS7, ROBO2, RPL10, SEZ6L, SLC22A23, SOX11, SOX4, SOX5, SPIRE1, SPOCK1, STMN1, STMN2, SYNE2, TAC3, TLE5, TMEM108, TMEM158, TMSB10, TMTC2, TRIM2, TUBA1A, TUBB, TUBB2A, TUBB2B, TUBB3, UBE2E3, UNC5D, ZBTB20, ZNF428

Column: 41586_2026_10877_MOESM15_ESM.xlsx-6mo_-_CDM4-Unnamed_30
Genes (105): ALKBH5, ARF1, ARF4, ARRDC3, ATP5MC1, ATP6V0B, BBC3, BCAS2, BNIP3, BNIP3L, BUD31, CAMLG, CCNI, COMMD6, COX7A2, CYCS, DDIT3, DDIT4, DDX18, DGUOK, DNAJB9, EIF1, EIF4A2, ENO1, FAM162A, FAU, FTL, GADD45G, GOLT1B, GOSR2, H1-0, H3-3B, HERPUD1, HSPA5, IGFBP2, KDELR2, KRT10, LSM3, MAGEH1, MED10, MIF, MORF4L2, NPM1, OAZ1, P4HA1, P4HB, PFDN2, PGK1, PTMA, RBM39, RNMT, RPL13A, RPL18A, RPL21, RPL22, RPL24, RPL26, RPL27A, RPL30, RPL31, RPL32, RPL34, RPL35, RPL35A, RPL36, RPL36A, RPL38, RPL39, RPL41, RPL8, RPL9, RPLP2, RPS13, RPS16, RPS17, RPS18, RPS19, RPS21, RPS25, RPS27, RPS5, RSL24D1, SEC31A, SEC61G, SERP1, SF3B6, SLC3A2, SNAP25, SNRPD2, SNU13, SON, SRP54, TAF1D, TAF7, TERF2IP, TMED2, TMED9, TOMM5, TOMM6, TRIAP1, TRMT112, TXNIP, UBC, VAMP2, ZCCHC7

Column: 41586_2026_10877_MOESM15_ESM.xlsx-6mo_-_CDM4-Unnamed_38
Genes (530): AASDHPPT, ABHD6, ABI2, ACOT7, ACTN2, ADCY1, ADD2, ADGRL3, AFF2, AFF3, AGAP1, AGTPBP1, AKAP7, AKT3, ANK2, ANK3, ANKH, ANKRD44, ANKRD46, ANKS1B, ANO4, AP1S1, APBA1, APBB2, APLP1, ARFGEF3, ARHGAP20, ARHGAP32, ARHGAP44, ARHGEF3, ARK2C, ARL2, ARPC2, ARPP21, ASAH1, ASTN2, ASXL3, ATL1, ATOX1, ATP1A1, ATP1A3, ATP1B1, ATP2B1, ATP2B2, ATP5IF1, ATP5MC1, ATP6V0B, ATP6V1F, ATP6V1G2, ATRNL1, AUTS2, BACH2, BASP1, BCL11A, BEX1, BEX2, BEX4, BEX5, BHLHE22, BRINP1, BTBD8, BZW2, C11orf96, C1QTNF4, C8orf34, CACNA1A, CACNA1B, CACNA1C, CACNA1D, CACNA1E, CACNA2D1, CACNA2D3, CACNB2, CACNB4, CADM2, CADM3, CADPS, CALM1, CALM2, CALN1, CAMK2B, CAMK4, CAMKV, CAMLG, CCBE1, CCDC85B, CCSER1, CD24, CD47, CDC42, CDH11, CDK5R1, CDKN2D, CELF2, CELF4, CHCHD6, CHGB, CHRM3, CHSY3, CLASP2, CLMP, CLTB, CMAS, CNTN1, CNTN3, CNTNAP2, CNTNAP5, COG5, COX7A2, CPEB3, CRMP1, CSGALNACT1, CSMD1, CSMD2, CSMD3, CSNK1A1, CSRNP3, CSRP2, CTNND2, CTTNBP2, CXADR, CYCS, CYRIA, CYRIB, CYTH3, DAAM1, DAB1, DDIT4, DDX24, DGKI, DLG2, DLGAP1, DLGAP2, DMD, DNAJB6, DNM3, DOCK3, DOCK9, DOK5, DOK6, DPP10, DPP6, DPYD, DRAP1, DSCAM, DSTN, DUSP23, DYNC1I1, DYNLL1, EEF1A2, EFNA5, EIF4A2, EML1, EMX1, ENC1, ENO2, ENOX1, ENTREP2, EPHA4, EPHA5, EPHA6, ERC1, ERC2, EXOC4, EXOC6B, EXT1, FABP7, FAM228B, FAM241A, FARP1, FAT3, FBXL15, FBXL17, FBXL2, FBXW7, FGF12, FGF13, FGF14, FJX1, FKBP1A, FKBP1B, FLRT2, FOXP1, FRMD3, FRMD4A, FRMD4B, FRMD5, FRMPD4, GABBR2, GABRB2, GABRB3, GALNT18, GAP43, GNAI1, GNAO1, GNAZ, GNB5, GNG3, GPHN, GPM6A, GPR137C, GPR162, GPR22, GPR85, GRB2, GRIA1, GRIA4, GRID1, GRIK2, GRIN2B, GRIP1, GRM3, GRM5, GRM7, GTF2H5, GUCY1A2, H1-0, HCN1, HECW2, HIVEP2, HIVEP3, HOMER1, HPCA, HS3ST1, HSP90AB1, HYCC1, IGF2BP2, IGSF21, INA, IQCJ-SCHIP1, JAKMIP2, JAZF1, JMJD1C, JPT1, KAZN, KCNH7, KCNQ5, KCNT2, KHDRBS3, KIAA0319, KIAA1549L, KIFAP3, KIRREL3, KLC1, KLHL1, LDB2, LDLRAD4, LIN7B, LINGO1, LINGO2, LMO4, LPL, LRCH1, LRFN2, LRFN5, LRP1B, LRRC4C, LRRC7, LRRTM4, LY6H, MACO1, MACROD2, MAGI2, MAP1B, MAP1LC3A, MAPRE2, MAPT, MARCHF1, MARCHF4, MCTP1, MDGA2, MDH1, MED13L, MEF2C, MGAT4C, MGLL, MICAL3, MIF, MLLT11, MLLT3, MMD, MMP16, MORF4L1, MPC2, MPPED1, MSRA, MT-ND5, MTR, MYO16, MYO1D, MYT1L, NALF1, NAV2, NAV3, NBEA, NCALD, NCAM2, NCOA1, NDUFA5, NDUFAF2, NDUFB2, NEBL, NECTIN3, NEFL, NEFM, NEGR1, NELL1, NELL2, NEO1, NETO2, NEUROD2, NEUROD6, NEXMIF, NFIB, NGRN, NICOL1, NIN, NKAIN2, NLGN1, NMNAT2, NREP, NRG3, NRXN1, NSG1, NSG2, NTM, NTRK2, NTRK3, NWD2, OCIAD2, OLFM1, OPCML, OSBPL1A, OTUD7A, PACS1, PAFAH1B3, PAK5, PBX1, PCDH11X, PCDH7, PCDH9, PCLO, PCMT1, PCSK1N, PCSK2, PDE1A, PDXP, PEBP1, PEX5L, PFDN2, PGM2L1, PHACTR1, PHACTR3, PIK3R1, PITHD1, PLEKHA5, PLK2, PLPPR1, PLPPR4, PLPPR5, PLXNA4, PNMA1, PODXL2, POU2F2, PPFIA2, PPFIBP1, PPM1E, PPM1L, PPP2R2B, PPP2R2C, PPP2R5B, PPP3CA, PPP3CB, PRDM2, PRICKLE2, PRKACB, PRKAR2B, PRKCB, PRKCE, PRR7, PTPN2, PTPRD, PTPRG, PTPRK, PTPRN2, PTPRO, QTMAN, R3HDM1, RAB3A, RAB3C, RAC3, RALYL, RAP1GAP2, RAP1GDS1, RAPGEF2, RBFOX1, RBFOX2, RBFOX3, REEP1, RFK, RGS17, RGS7, RGS7BP, RIMS1, RNF182, RORA, RORB, RPRM, RTN1, RUNDC3B, RUNX1T1, RYR2, RYR3, SAMD12, SATB2, SCAI, SCAMP5, SCD5, SCG3, SCN2A, SCN3B, SCOC, SEMA6D, SEMA7A, SERP2, SEZ6L2, SGK1, SH3GL2, SH3GL3, SHANK2, SHISA9, SHTN1, SLA, SLC17A7, SLC1A6, SLC24A2, SLC25A4, SLC2A13, SLC44A5, SLC4A10, SLC8A1, SLCO3A1, SMIM29, SMYD3, SNAP25, SNAP91, SNCA, SNCB, SNX7, SOBP, SORBS2, SORCS1, SOX5, SPINT2, SPOCK1, SPTBN1, SPTBN4, SRPK2, SRRM4, SSBP2, SSBP3, SSTR2, SSX2IP, ST6GALNAC3, ST6GALNAC5, STMN1, STMN2, STMN4, STRBP, STXBP1, STXBP5, SYBU, SYN2, SYN3, SYP, SYT1, TAFA1, TAFA2, TAGLN3, TANC2, TCEAL2, TCEAL7, TENM2, TENM3, TENM4, TERF2IP, THRA, THY1, TIMP3, TLN2, TM2D3, TMEM108, TMEM14A, TMEM150C, TMEM160, TMEM178B, TMEM59L, TMSB10, TNIK, TNPO1, TNR, TNRC6B, TOM1L1, TPI1, TPM3, TSC22D1, TSPAN13, TSPAN5, TSPYL1, TTC9B, TTLL7, TUBB2A, TUSC3, UBE2E2, UCHL1, UNC5C, UNC79, VAMP2, VDAC1, VSNL1, WASF1, XKR4, YWHAG, YWHAH, YWHAZ, ZBTB18, ZDHHC14, ZEB2, ZFHX2, ZNF385B

Column: 41586_2026_10877_MOESM15_ESM.xlsx-6mo_-_CDM4-Unnamed_46
Genes (357): ADD2, ADGRB3, ADGRL3, AFAP1, AFF2, AFF3, AGPAT4, AGTPBP1, AKAP9, AKT3, ANK2, ANK3, ANKS1B, ANO4, AP3S1, APBA1, APLP1, APP, ARK2C, ARL15, ARPC2, ARPC5, ARPP21, ATAT1, ATP5MC1, ATP6V1G2, AUTS2, BACH2, BASP1, BCL11A, BEX1, BEX2, BEX4, BHLHE22, BSCL2, CACNA1B, CACNA2D1, CACNB4, CADM2, CALM1, CAMK1D, CAMK2B, CAMK4, CAMKV, CCBE1, CCNI, CCSER1, CD24, CDC42, CDC42EP3, CDH11, CDH4, CDK5R1, CDKL5, CDKN2D, CELF2, CHD3, CLASP2, CLMP, CNOT2, CNR1, CNTN3, CNTNAP2, CORO2B, CPE, CRMP1, CSMD2, CSRNP3, CSRP2, CUX2, CXADR, CYRIA, CYRIB, DAAM1, DAB1, DACT1, DCX, DDX24, DLG2, DLGAP1, DNER, DOCK3, DOCK4, DOK5, DOK6, DOP1B, DPP6, DPYD, DSCAM, DSTN, DUSP1, DYNC1I1, EEF1A2, EIF1B, EIF4A2, ELAPOR1, ELAVL2, EML1, ENC1, ENO2, ENOX1, EPHA3, EPHA4, EPHA5, EPHB1, ERC1, ERC2, ETFB, EVL, EXOC4, EXT1, FBXL2, FGF12, FGF13, FHOD3, FILIP1L, FMNL2, FNBP1L, FOXG1, FOXN3, FRMD3, FRMD4A, FRMD4B, FRMD5, FRMPD4, FUT9, GABRB3, GAP43, GAREM1, GNAI1, GNAL, GNAO1, GNG2, GNG3, GPHN, GPM6A, GPR137C, GPR158, GRAMD1B, GRB2, GRIA1, GRIA2, GRIA3, GRIN2A, GRIN2B, GRM7, HDAC4, HECTD4, HERC1, HIVEP2, HIVEP3, HOMER1, HPCA, HS3ST1, HS6ST3, HSP90AA1, HSP90AB1, HSPA8, HYCC1, IFRD1, IL1RAPL1, INA, IP6K2, JAZF1, JMJD1C, JPT1, JUN, KCNIP4, KCNMB4, KCNQ3, KIAA1549L, KIF26B, KIF5C, KLC1, LDLRAD4, LMO3, LMO4, LRRC7, LRRTM4, LSAMP, LY6H, MACROD2, MAP1B, MAP1LC3A, MAPK8, MAPRE2, MAPT, MARCKSL1, MED13L, MEF2C, MEIS2, MGAT4C, MICAL3, MLLT11, MLLT3, MN1, MYT1L, NALF1, NAV2, NAV3, NBEA, NCALD, NDUFAF2, NELL2, NEO1, NEUROD2, NEUROD6, NFASC, NGRN, NHSL1, NKAIN2, NLGN1, NME1, NMNAT2, NREP, NRP1, NRXN1, NSG1, NSG2, NTM, NUP93, OPCML, PAFAH1B3, PAK5, PALMD, PBX1, PCDH7, PCLO, PCSK1N, PDE1A, PDE4D, PEBP1, PFDN2, PGAP1, PGM2L1, PHACTR1, PID1, PIK3R1, PKIA, PLCB1, PLEKHA5, PLK2, PLPPR1, PLPPR5, PLXNA2, PLXNA4, PODXL2, POU3F2, POU3F3, PPFIA2, PPP2R2B, PPP3CA, PRKAR2B, PRKCE, PRKG1, PTMA, PTPN4, PTPRD, PTPRG, PTPRN2, PTPRO, R3HDM1, RAB11A, RAB3A, RAC3, RAPGEF2, RBFOX1, RBFOX2, RGS7, ROBO1, RTN1, RUNX1T1, SATB2, SBF2, SEMA3C, SEMA6D, SEZ6L, SEZ6L2, SGK1, SH3RF3, SHANK2, SHTN1, SIPA1L3, SLA, SLC44A5, SLC4A10, SLC8A1, SMARCA2, SMPD3, SMYD3, SNAP25, SNAP91, SNCA, SNX7, SORBS1, SORBS2, SOX11, SPINT2, SPTAN1, SPTBN1, SRGAP1, SRM, SRRM4, SSTR2, ST3GAL1, ST3GAL6, STMN1, STMN2, STMN4, STXBP1, STXBP5, SVBP, SYBU, SYP, SYT1, TAFA1, TBPL1, TCEAL7, TENM4, TERF2IP, THRA, TIAM2, TMEFF1, TMEM108, TMEM178B, TMEM59L, TMSB10, TNIK, TNRC6B, TRIO, TRMT9B, TSC22D1, TSPAN5, TTC28, TTC3, TTC9B, TTLL7, TUBA1A, TUBB, TUBB2A, TXNIP, UCHL1, UNC79, VAMP2, VDAC3, XKR4, YWHAG, YWHAH, YWHAZ, ZBTB18, ZC2HC1A, ZEB2, ZNF462, ZNF608, ZNF704, ZNF804A, ZSWIM6

Column: 41586_2026_10877_MOESM15_ESM.xlsx-6mo_-_CDM4-Unnamed_54
Genes (316): ACTB, ACTG1, ACTL6A, ANAPC11, ANKUB1, ANP32B, ANP32E, APOLD1, ARL6IP1, ARL6IP6, ASCL1, ASRGL1, ATAD2, ATP5F1B, ATRNL1, BAZ1A, BAZ2B, BIRC5, BTF3, BTG2, BTG3, BUB3, CALM2, CALM3, CARHSP1, CBX1, CBX3, CBX5, CCDC167, CCNB2, CCND2, CCT2, CCT5, CCT6A, CDK1, CDK6, CDKN2C, CDKN3, CEMIP2, CENPF, CENPH, CENPK, CENPN, CENPP, CENPU, CENPV, CENPW, CERS6, CFL1, CHD7, CHIC2, CKAP2, CKB, CKS1B, CKS2, CLIC1, CNTLN, CORO1C, COX8A, CRB1, DACH1, DCXR, DDX39A, DDX39B, DDX5, DEK, DIAPH3, DLL1, DLL3, DLX1, DLX2, DLX5, DNAJC9, DNMT1, DPYSL3, DTYMK, DUT, EEF1D, EIF3F, EIF4A1, ELAVL4, ENY2, ERH, ESR2, EZH2, FABP5, FBLN1, FBXL5, FBXO5, FKBP3, FUS, GAD2, GADD45G, GAPDH, GINS2, GLCCI1, GNG4, GPSM2, GSTP1, GSX2, H1-10, H2AX, H2AZ1, H2AZ2, H3-3A, H3-3B, H4C3, HAT1, HDAC2, HDGF, HES6, HMGB1, HMGB2, HMGB3, HMGN1, HMGN2, HNRNPA0, HNRNPA1, HNRNPA2B1, HNRNPA3, HNRNPAB, HNRNPD, HNRNPDL, HNRNPH1, HNRNPH3, HNRNPK, HNRNPM, HNRNPR, HNRNPU, HP1BP3, IDH2, IER2, IL1RAPL1, ILF2, INSM1, JPT1, KCNH7, KHDRBS1, KIF20B, KIF22, KIF5B, KLHDC8A, KPNA2, LBR, LGALS1, LMNB1, LSM2, LSM3, LSM4, LSM5, LSM7, MACROH2A1, MAD2L1, MAD2L2, MAGI1, MAGI3, MARCHF1, MARCKS, MAZ, MCM7, MCUB, MDK, MEST, MKI67, MMS22L, MND1, MOB3B, MSI2, MZT1, MZT2B, NAP1L1, NASP, NDUFA6, NEDD4L, NFIA, NLGN4X, NONO, NPY, NRXN3, NSD2, NUCKS1, NUCLEOLIN, NUDT1, NUF2, NUSAP1, ODC1, OLA1, PAK3, PARP1, PBK, PCBP2, PCLAF, PCNA, PDGFRA, PEG10, PFN2, PIK3R3, PIN1, PPDPF, PPIA, PPP1R14B, PRC1, PSIP1, PSMA4, PSMC3, PTMA, PTMS, PTTG1, RAB3IP, RAD21, RALY, RAN, RANBP1, RASD1, RBBP4, RBM3, RBM8A, RBMX, RBPJ, RHOBTB3, RNASEH2B, RND3, ROBO2, RPA3, RPL10, RPL14, RPL18A, RPL21, RPL23A, RPL7A, RPLP0, RPN2, RPS11, RPS16, RPS20, RPS27L, RPS6, RPS7, RPS9, RPSA, RRM1, RRM2, RTRAF, SEM1, SERINC5, SET, SFPQ, SIVA1, SKA2, SLC25A6, SLCO5A1, SMARCB1, SMC2, SMC3, SMC4, SMOC1, SMS, SNRPB, SNRPD1, SNRPE, SNRPG, SNTG1, SOX2, SOX4, SPC25, SRI, SRSF10, SRSF2, SRSF3, SRSF7, SRSF9, ST18, STAG1, STMN1, SUB1, SUMO2, SYNE2, TAC3, TCF12, TEAD1, TFDP2, TLE1, TMEM123, TMPO, TMSB10, TMSB15A, TMSB4X, TMTC2, TOP2A, TOX3, TPM4, TPX2, TRIM13, TRIR, TUBA1A, TUBA1B, TUBB, TUBB3, TUBB4B, TUBB6, TYMS, UBA52, UBB, UBE2C, UBE2I, UBE2S, UBE2T, USP1, VRK1, XRCC5, YBX1, ZBTB20, ZEB1, ZNF43, ZSWIM5, ZWINT

Column: 41586_2026_10877_MOESM15_ESM.xlsx-6mo_-_CDM4-Unnamed_62
Genes (231): ACTB, ACTG1, AFDN, AKAP6, AKAP9, ANKH, ANKRD28, ANKUB1, ARID1B, ARID4B, ARL4C, ARL4D, ARMH4, ARX, ASAP1, ATCAY, ATRNL1, ATRX, AUTS2, BASP1, BCL11A, BCL11B, BMERB1, BRD3, BTD, BTG1, C11orf96, CADM1, CAMK2N1, CAP2, CASK, CCDC88A, CCNI, CD24, CDH2, CEP170, CERS6, CHD7, CHD9, CITED2, CLASP2, CRACD, CRMP1, CSNK1E, CTNNA2, DAPK1, DBN1, DCLK1, DCLK2, DCX, DDAH2, DDX5, DENND5B, DIP2C, DLGAP4, DLX1, DLX2, DLX5, DNAJB6, DPYSL3, DPYSL5, DRAXIN, DSCAML1, ELAVL3, ELAVL4, ELF2, ENAH, EPHA5, ERBB4, EVL, FBXO11, FBXO21, FNBP1L, FXYD6, GAD1, GAD2, GALNT13, GDAP1L1, GNAQ, GNAS, GNB1, GRIA1, GRIP1, GSE1, GSTA4, GTF2I, H1-10, H3-3A, H3-3B, HDAC2, HECW1, HIP1, HMGN2, HNRNPK, IGF1R, IL1RAPL2, INSM1, JAKMIP2, JMJD1C, JPT1, KALRN, KAT6B, KCNH7, KDM5B, KIDINS220, KIF2A, KIRREL3, KLF12, KLF7, KLHDC8A, KLHL7, KMT2E, LCOR, MAGI1, MAGI3, MAML3, MAP1B, MAP2, MAP4K4, MAPK8, MARCKSL1, MBD5, MBOAT2, MCUB, MEST, METAP1D, MLLT11, MSI2, MSRA, MTSS1, MYCBP2, MYT1L, NAV3, NCAM1, NEDD4L, NETO2, NFIA, NFIB, NNAT, NR2F2, NREP, NRXN3, NSG2, NXN, OLA1, PAK2, PAK3, PAX6, PBRM1, PDE4D, PDZRN3, PFN2, PHACTR4, PHF14, PITPNC1, PLCB1, PLCB4, PLS3, POU2F1, PPM1E, PPP1R14B, PRKCA, PRKX, PTMS, PTPRN2, RERE, RIPOR2, RND3, RNF130, ROBO2, RSF1, RTN4, SCG3, SCGN, SECISBP2, SEMA3C, SH3BGRL3, SLAIN1, SLC25A12, SLC44A1, SLCO5A1, SMARCA4, SNTG1, SOX11, SOX4, SOX5, SOX6, SP9, SSBP2, SSH2, ST18, ST8SIA5, STMN1, STMN2, SUMO2, SVBP, SYT1, SYT14, TAC3, TAGLN3, TCF12, TCF4, TERF2IP, TET1, TIAM1, TLE5, TMEFF2, TMEM123, TMEM131L, TMEM65, TMSB10, TMSB15A, TNRC6C, TOX3, TPGS2, TRIM13, TSC22D2, TTC3, TUBA1A, TUBB, TUBB2A, TUBB2B, TUBB3, UNC79, VASH1, ZC2HC1A, ZNF254, ZNF428, ZNF609, ZNF704, ZSWIM5

Column: 41586_2026_10877_MOESM15_ESM.xlsx-6mo_-_CDM4-Unnamed_70
Genes (595): A2M, ACADVL, ACAT2, ACTN1, ADAM9, ADAMTS3, ADD3, ADGRG1, ADGRV1, AGT, ANXA1, ANXA5, ANXA6, AP1S2, AP2M1, AP2S1, APOE, APRT, AQP4, ARID5B, ARLN, ARPC3, ARRDC4, ASAH1, ATOX1, ATP1A1, ATP1B2, ATP5F1D, ATP5F1E, ATP5IF1, ATP5MC2, ATP5ME, ATP5MF, ATP5MJ, ATP5MK, ATP6V0E1, ATP6V1F, ATRAID, AURKAIP1, B2M, BAALC, BBLN, BCAN, BEX3, BHLHE40, BICD1, BID, BLOC1S1, BLVRB, BSG, BST2, C19orf53, C1QL1, C1orf122, CA2, CALD1, CALM1, CALR, CAMK2D, CAMTA1, CANX, CBR1, CCDC85B, CCL2, CCN1, CD151, CD44, CD58, CD59, CD63, CD81, CD9, CD99, CDK2AP1, CDO1, CEBPD, CFI, CHCHD5, CHID1, CHMP2A, CHPF, CHPT1, CIAO2B, CIB1, CITED1, CKB, CLIC1, CLTA, CLU, CNN3, CNP, COL11A1, COL4A5, COLGALT2, COMT, COPE, COPRS, COPS9, COX4I1, COX5B, COX6C, COXFA4, CRB2, CREB5, CRYAB, CSPG5, CST3, CSTB, CTSD, CTSH, CTSL, CUTA, CXCL14, CXXC5, CYBA, CYSTM1, DAAM2, DACH1, DAD1, DBI, DDAH1, DDR1, DENND2B, DGKB, DKK3, DNAJC1, DNPH1, DOK5, DPP7, DYNC2H1, ECH1, ECI2, EEF1A1, EEF1B2, EEF1D, EEF1G, EEPD1, EFEMP2, EIF3K, ELOB, EMC6, EMP3, ENO1, EPCIP, ERBIN, ERG28, ESD, ETFRF1, EVA1C, EZR, F3, FAAP20, FABP5, FABP7, FAM107A, FAM3C, FAU, FBXO32, FDFT1, FDPS, FERMT2, FEZ2, FGFR1, FIBP, FIS1, FLNA, FOS, FTH1, FTL, FXYD6, GABARAP, GABARAPL2, GADD45A, GADD45GIP1, GALNT17, GAP43, GAPDH, GASK1B, GCA, GCSH, GFAP, GJA1, GLI3, GLIPR2, GLIS3, GNB2, GNG10, GNG12, GNG5, GPC6, GPM6B, GPR137B, GPX4, GRN, GSTP1, GTF2F2, GTF2H5, GUK1, HADHB, HES1, HES4, HEY1, HIGD1A, HIGD2A, HLA-A, HLA-B, HLA-C, HLA-E, HMGA1, HMGCS1, HMGN3, HOPX, HSD17B12, HSP90B1, HSPB1, HSPD1, HSPE1, HTRA1, ID1, ID2, ID3, ID4, IDI1, IFI27L2, IFI6, IFITM2, IFITM3, IGFBP5, IGFBP7, IMMP2L, ITGA7, ITGB1, ITGB8, ITM2B, ITM2C, ITPR2, ITPRID2, KANK1, KCNMA1, KCNN3, KRTCAP2, KTN1, LAMA4, LAMC1, LAMP1, LAMP2, LAMTOR1, LAMTOR2, LAMTOR4, LAMTOR5, LDHB, LGALS1, LGALS3, LGALS3BP, LHFPL6, LIFR, LIMA1, LIMCH1, LITAF, LMNA, LPAR4, LPP, LRIG1, LRP1B, LRRC3B, LYST, MAML2, MAPK4, METRN, MICOS10, MICOS13, MLC1, MMP24OS, MOXD1, MPV17, MRPL12, MRPL20, MRPL41, MRPL52, MRPS21, MSMO1, MT-ATP6, MT-CO1, MT-CO2, MT-CO3, MT-CYB, MT-ND1, MT-ND2, MT-ND3, MT-ND4, MYC, MYL12B, MYL6, MYO10, NAMPT, NAV1, NAXE, NCAN, NDUFA11, NDUFA13, NDUFA2, NDUFA3, NDUFA7, NDUFAF3, NDUFAF8, NDUFB1, NDUFB2, NDUFB5, NDUFC1, NDUFS5, NDUFS6, NDUFS8, NEDD8, NEK6, NENF, NES, NFE2L2, NICOL1, NINJ1, NKAIN3, NMB, NME2, NME3, NME4, NOP10, NOP53, NOTCH2, NPAS3, NPC2, NPDC1, NRCAM, NRG1, NUDT4, OST4, OXA1L, PARD3B, PARK7, PDCD6, PDIA6, PDLIM2, PDLIM4, PDLIM7, PEA15, PEPD, PFDN5, PFN1, PGLS, PGRMC1, PHLDA3, PHLPP1, PHPT1, PHYHIPL, PKM, PLAAT3, PLCE1, PLEKHG1, PLPP3, PLTP, PMP2, PMP22, POLD4, POLR2G, POLR2J, POLR2L, POMP, PON2, PPIB, PPP1CA, PPP1CB, PRDX1, PRDX5, PRDX6, PRKD1, PROS1, PRPS1, PRSS23, PSAP, PSAT1, PSMB1, PSMB5, PSME1, PSME2, PTN, PTPRM, PTPRZ1, PTTG1IP, QKI, RAB13, RAB31, RAB5C, RAB7A, RABAC1, RACK1, RAMP1, RBMS3, RDH11, REX1BD, RFXANK, RGS6, RHEB, RHOA, RHOC, RNASEH2C, RNASEK, RNF181, ROMO1, RPL10A, RPL11, RPL12, RPL13, RPL13A, RPL14, RPL15, RPL17, RPL18, RPL18A, RPL19, RPL22L1, RPL23, RPL23A, RPL26, RPL27, RPL27A, RPL28, RPL29, RPL3, RPL31, RPL32, RPL35, RPL35A, RPL36, RPL36A, RPL36AL, RPL37, RPL37A, RPL38, RPL39, RPL4, RPL41, RPL5, RPL6, RPL7A, RPL8, RPL9, RPLP0, RPLP1, RPLP2, RPS10, RPS12, RPS14, RPS15, RPS15A, RPS16, RPS17, RPS18, RPS19, RPS2, RPS20, RPS23, RPS24, RPS25, RPS26, RPS27, RPS27A, RPS28, RPS29, RPS3, RPS4X, RPS4Y1, RPS5, RPS6, RPS7, RPS8, RPS9, RPSA, S100A16, S100B, SAMD4A, SARAF, SAT1, SAT2, SCD, SCN1A, SCP2, SCRG1, SDC3, SDCBP, SEC11A, SELENOH, SELENOK, SELENOW, SEMA5A, SEMA6A, SEPTIN9, SERF2, SERPINB6, SF3B5, SFT2D1, SFXN5, SH3BGRL, SHROOM3, SLC16A9, SLC1A3, SLC25A18, SLC25A3, SLC25A5, SLC25A6, SLC35F1, SLCO1C1, SMDT1, SMIM30, SMYD3, SNCAIP, SNX3, SNX5, SOCS3, SOD1, SOD2, SOX2, SOX9, SPAG16, SPARC, SPARCL1, SPATA6, SPATS2L, SPCS1, SQSTM1, SSR4, STK17A, SYPL1, TAGLN2, TBCA, TCF25, TIMM13, TIMM8B, TIMP1, TIMP2, TKT, TM7SF2, TMA7, TMBIM6, TMED10, TMEM134, TMEM147, TMEM163, TMEM205, TMEM219, TMEM256, TMEM258, TMEM9B, TMSB4X, TMT1B, TNC, TNFRSF12A, TNFRSF1A, TNIK, TOMM6, TOMM7, TPT1, TRAPPC1, TRAPPC2L, TRAPPC5, TRAPPC6A, TRIM47, TRIM9, TRIP6, TSC22D4, TSPAN3, TTYH1, TUFM, TXNDC17, UBA52, UBE2V1, UBL3, UBL5, UFC1, UQCC2, UQCR11, UQCRQ, UROD, VAMP5, VCL, VEGFB, VIM, WDR1, WDR83OS, WWTR1, YAP1, YWHAQ, ZFHX4, ZFP36, ZFP36L1, ZFP36L2, ZNF385D, ZNHIT1

Column: 41586_2026_10877_MOESM15_ESM.xlsx-6mo_-_CDM4-Unnamed_78
Genes (531): ABHD3, ACADVL, ACO2, ADAMTS3, ADCY2, ADD3, ADGRG1, ADGRV1, AIG1, ALDH2, ALDOC, ANXA1, ANXA5, ANXA6, APC, APLP2, APOE, AQP4, ARHGAP5, ARL6IP1, ARL6IP5, ARLN, ASAH1, ASPH, ATOX1, ATP1A1, ATP1A2, ATP1B2, ATP5F1A, ATP5F1D, ATP5F1E, ATP5IF1, ATP5MC3, ATP5ME, ATP5MF, ATP5MK, ATP5PB, ATP5PF, ATP6AP2, ATP6V0E1, ATRAID, AURKAIP1, B2M, B4GAT1, BAALC, BCAN, BDH2, BEX3, BHLHE40, BICD1, BLOC1S1, BLVRB, BMP2K, BNIP3, BSCL2, BSG, BST2, C18orf32, C19orf53, C1orf122, C1orf54, CA2, CALM1, CALR, CALU, CAMK2D, CANX, CARHSP1, CBR1, CCDC80, CCDC85B, CCN1, CD151, CD58, CD59, CD63, CD81, CD9, CD99, CDK2AP1, CDO1, CEBPD, CHCHD10, CHMP4B, CHN1, CHPF, CHPT1, CHSY3, CIB1, CISD1, CKB, CLIC1, CLU, CNN3, COL11A1, COL4A5, COLGALT2, COMT, COPRS, COPS9, COX14, COX4I1, COX5B, COX6A1, COX6B1, COX6C, COX7B, COX7C, COX8A, COXFA4, CPE, CPEB4, CREB5, CREM, CROT, CRYAB, CSPG5, CST3, CSTB, CTNND2, CTSH, CTSL, CXCL14, CYBA, CYCS, CYSTM1, DACH1, DAD1, DBI, DBP, DDAH1, DDIT3, DDR1, DECR1, DGKB, DHRS7, DKK3, DNER, DNPH1, DOK5, DPP7, DTNA, DYNC2H1, ECH1, ECI2, EDNRB, EEPD1, ELOVL5, EMC2, EMC6, EMC7, EMP3, ENHO, ENO1, ENOPH1, ETFRF1, EVA1C, EZR, F3, FABP5, FABP7, FAM107A, FAM162A, FAM171B, FAM3C, FAT3, FBXL7, FDPS, FERMT2, FEZ1, FEZ2, FGFR1, FHIT, FOS, FSTL1, FTH1, FTL, GABARAP, GABARAPL2, GADD45A, GADD45B, GAPDH, GAREM1, GCSH, GEM, GFAP, GHITM, GLI3, GLIPR2, GLIS3, GLUD1, GLUL, GNG12, GNG5, GPC6, GPM6B, GPR137B, GPX4, GRID2, GRN, GSN, GSTO1, GSTP1, HADHB, HDDC2, HEPACAM, HEPN1, HERPUD1, HES1, HES4, HIGD1A, HIGD2A, HINT1, HLA-A, HLA-B, HLA-C, HLA-E, HMGCS1, HMGN3, HOPX, HSD17B12, HSD17B14, HSP90B1, HSPA5, HSPA9, HSPB1, HSPE1, HTRA1, ID1, ID2, ID3, ID4, IDI1, IFI27L2, IFI6, IFITM3, IGFBP7, IQGAP2, ISCU, ITGA7, ITM2B, ITM2C, ITPR2, JUNB, KAZN, KCNMA1, KCNN3, LAMP1, LAMP2, LAMTOR1, LAMTOR2, LAMTOR4, LAMTOR5, LDHB, LGALS1, LGALS3, LGALS3BP, LHX2, LIFR, LIMCH1, LITAF, LMNA, LMO2, LPP, LRIG1, LRP1B, LRRC3B, LSAMP, LTBP1, LYST, MAML2, MAP3K5, MDGA2, METRN, METTL9, MGLL, MGST3, MICOS10, MICOS13, MIF, MLC1, MOXD1, MPC1, MSMO1, MSRB2, MT-ATP6, MT-CO1, MT-CO2, MT-CO3, MT-CYB, MT-ND1, MT-ND2, MT-ND3, MT-ND4, MT-ND5, MT1E, MT1X, MT2A, MT3, MYO10, N4BP2L1, NAA38, NCAN, NCKAP5, NDRG2, NDRG4, NDUFA1, NDUFA11, NDUFA13, NDUFA2, NDUFA3, NDUFA7, NDUFAF3, NDUFAF8, NDUFB1, NDUFB2, NDUFB3, NDUFB4, NDUFB5, NDUFC1, NDUFS3, NDUFS7, NDUFS8, NEK6, NENF, NFE2L2, NIPSNAP2, NMB, NME3, NME4, NOTCH2, NPAS3, NPC2, NRCAM, NRG1, NRG3, OAT, OBSL1, OGFRL1, OST4, OXR1, PAG1, PAM, PAQR8, PARD3B, PARK7, PBXIP1, PCDH11X, PCDH9, PDCD6, PDE3A, PDE4B, PDHB, PDIA6, PDLIM3, PDLIM4, PDLIM5, PEA15, PFN1, PGAM1, PHGDH, PHPT1, PHYHIPL, PKM, PLAAT3, PLCE1, PLEKHA5, PLEKHB1, PLEKHG1, PLPP3, PLTP, PMP2, PMP22, PNKD, POLE4, POLR2G, POLR2L, POMP, PON2, PPP1CB, PPT1, PRDM16, PRDX5, PRDX6, PREX2, PRKD1, PRNP, PRXL2A, PSAP, PSAT1, PSD3, PSMB5, PTN, PTPRM, PTPRZ1, QKI, QPRT, RAB31, RAB5A, RAB5C, REX1BD, REXO2, RFX4, RFXANK, RGS6, RHEB, RHOA, RHOC, ROMO1, RORA, RPL15, RPL22L1, RPL23A, RPL41, RPLP1, RPS27L, RPS6, RTN1, S100B, SAMD4A, SARAF, SASH1, SAT1, SAT2, SBDS, SCD, SCP2, SCRG1, SDC2, SDC3, SDCBP, SDHC, SEC11A, SEC62, SEL1L3, SELENOH, SELENOK, SELENOP, SELENOT, SELENOW, SEMA6A, SEPTIN2, SEPTIN9, SERF2, SERPINB6, SFRP1, SFT2D1, SFXN5, SH3BGRL, SHROOM3, SLC1A3, SLC25A18, SLC25A3, SLC25A5, SLC2A3, SLC35F1, SLC3A2, SLC4A4, SLCO1C1, SLIRP, SMIM30, SNX3, SNX5, SOD1, SOX2, SOX9, SPAG16, SPARC, SPARCL1, SPATA6, SPATS2L, SPCS1, SPCS2, SPP1, SPRY2, SPTSSA, SQSTM1, SRI, ST6GALNAC5, STK17A, SYPL1, TAGLN2, TEX14, TIMM13, TIMM8B, TIMP1, TIMP2, TKT, TLE4, TM7SF2, TMA7, TMBIM6, TMED10, TMEM132A, TMEM132B, TMEM134, TMEM147, TMEM163, TMEM205, TMEM47, TMEM9B, TMSB4X, TNC, TNFRSF12A, TNIK, TNRC6A, TOMM7, TPI1, TRIM9, TRPS1, TSC22D4, TSPAN3, TSPAN7, TTYH1, UBB, UBE2E1, UBL5, UGP2, UQCR10, UQCR11, UQCRQ, VAT1L, VIM, WASF3, WWTR1, YAP1, ZFHX4, ZFP36, ZFP36L1, ZFP36L2, ZNHIT1
